Paper: PMC4090744
Gene lists read by software from the paper's tables and supplementary files (Rummagene). Names were converted to human gene symbols, whatever the organism studied; row order is not kept.

Column: bjc2014286a.nxml--Marker
Genes (9): CD34, CD9, CDH5, ICAM1, MCAM, PECAM1, PROM1, PTPRC, THBD
